Gene lists read by software from the paper's tables and supplementary files (Rummagene). Names were converted to human gene symbols, whatever the organism studied; row order is not kept.

Genes (8): TNFRSF17, TF, ERBB2, CD22, TACSTD2, CD33, TNFRSF8, CD19
Column: v1.xml-Table_1-Target

Genes (10): CEACAM5, CDH6, CD276, ITGB6, EGFR, TACSTD2, MET, ERBB2, ROR1, ERBB3
Column: v1.xml-Table_2-Target

Paper: PMC13516832
